Paper: PMC11528013
Source: Rummagene, which extracts columns of genes from supplementary tables. Genes are given as human symbols even where the study used another organism, and not in the table's order.

Column: 41467_2024_53073_MOESM1_ESM.pdf-10-Gene
Genes (10): TBX6, CDH1, PECAM1, PODXL, AQP1, SLC34A1, ABCB1, UMOD, GAPDH, WNT4

Column: 41467_2024_53073_MOESM6_ESM.pdf-3-Antibody; 41467_2024_53073_MOESM6_ESM.pdf-9-Antibody
Genes (5): CDH1, PODXL, PECAM1, TJP1, HAVCR1
